Gene lists read by software from the paper's tables and supplementary files (Rummagene). Names were converted to human gene symbols, whatever the organism studied; row order is not kept.

Genes (232): ANKRD13A, INPP1, ZNF146, PJA2, SF1, ANAPC11, TNPO1, NMRAL1, SLC67A2, CENPW, FAAP20, LPP, HERC1, ANTXR2, ANGEL2, GCDH, THUMPD3, EXOC6, SKI, PCDH7, MTFR1, SYNM, ZNF239, ALDH3A2, R3HDM1, SLC19A2, PRMT2, NDUFAB1, AGA, PLEKHG1, TMPO, NEDD4L, CAD, PCBD2, XPO5, RILPL2, RABEP1, PLXND1, GCAT, ZFP64, POLR1D, PHF12, AKR7A2, SH3D19, MRPS35, ITM2B, LARP1, SLC9D1, PGM3, BMPR1A, NAT10, ATM, GADD45B, GLG1, WDR77, HDAC4, SEL1L, SUPT3H, NR3C1, RNF11, ATL3, SURF4, RNF10, SEPTIN10, CCM2, UBE2G1, ERGIC3, PLPP1, IGFBP3, CENPN, SERTAD4, SYNE1, MYO1B, UBFD1, NACC2, AQP1, TMOD3, NOP14, TACC1, FBXL14, SMC6, MTMR4, RPS6KA2, PDAP1, HDIP1, CKS1B, MT1H, NUP43, CDK4, BCAP29, ECPAS, PLK2, CC2D1A, LCOR, SRSF7, STXBP5, CLTC, MARCKSL1, MAN2C1, STMN1, SERTAD3, POLG2, ARHGAP29, ATP8B2, MOSMO, MPPE1, MCL1, SND1, ALDH18A1, GTF2H4, NFAT5, AMOTL1, TLE4, PKDCC, USP32, CYLD, MRPL28, CCDC34, RAI14, GATAD2B, MTHFD2, PYCR1, EPRS1, UBE2H, FUBP1, CBX5, FOXK2, PPP6C, PARVA, IKZF2, PDCD6IP, SLC38A10, CTDSPL, SLBP, CLN8, NOPCHAP1, ETNK1, ZNF2, MIX23, TRIM2, NCLN, INPP5A, VGLL4, HNRNPAB, TBL1XR1, RAF1, YARS2, ABHD6, PRKAR2B, IDH1, DERL1, RUFY3, WASHC4, ADHFE1, SERINC3, KCTD5, CKB, ATXN2, NSD2, CAND1, WDFY3, SLK, LPAR6, FUT8, LMBR1, TARS1, PPIL1, DEPDC7, UBE2I, PRKAG2, LNX2, MSL1, ADAMTS1, YIPF5, MTG1, ADCY9, SEH1L, EIF1B, PGM1, NAA15, IARS1, ATF5, RRN3, PLIN3, STEAP2, FKBP11, TMEM14A, EDNRB, SRPK1, CRY1, ABCE1, ZBED4, C6orf136, PFKFB3, ABHD4, RC3H1, AACS, LUC7L2, CPSF6, MAPK8, IL17RA, CKAP4, RAPGEF1, SERBP1, NFKBIZ, UTRN, CCDC85B, PTPN21, CFLAR, BDP1, H2AJ, PPP4C, GORASP2, FAHD1, CBR4, DCP1A, IDH2, HBP1, NDST1, SCAPER, C9orf40, DOCK9, VPS13A, G2E3, MGA, TMEM167A, COL16A1, ELF1, ADGRL4, METTL15, DCBLD1, E2F6
Column: pone.0115945.s005.xlsx-Sheet1-Unnamed_0
Caption: the normal and tumor tissues (adjusted P<0.05 and fold change >1.25) in both cohorts (**S3 Table**)  The TNF-α-mediated genes that are differentially expressed between the normal and tumor tissues. (XLSX)  Click here for additional data file

Paper: PMC4280165
